Paper: PMC4119352
Gene lists read by software from the paper's tables and supplementary files (Rummagene). Names were converted to human gene symbols, whatever the organism studied; row order is not kept.

Column: emmm0006-0865-SD8.pdf-0-Unnamed_0
Caption: these clinical samples have prognostic value exclusively for the prediction of lung metastasis (Supplementary **Table S1**)  Supplementary Table S1
Genes (26): AKAP12, ARHGDIB, BRMS1, CASP8, CCN2, CD44, CD82, CDH1, CLDN4, DCC, DLC1, DRG1, GPR68, GSN, KISS1, MAP2K4, MAP2K6, MAP2K7, MATN2, MED23, NME1, PEBP1, PLAAT4, RECK, SMAD7, SOCS3

Column: emmm0006-0865-SD2.pdf-0-LY6E
Caption: 2005. LM2 cells showed a fivefold lower RARRES3 expression than their parental counterparts (Supplementary **Fig S2A and B**)  Supplementary Figure S2
Genes (13): ANGPTL4, CXCL1, FSCN1, ID1, KRT81, KYNU, LTBP1, MAN1A1, MMP2, PLAAT4, PTGS2, TNC, VCAM1
